Gene lists read by software from the paper's tables and supplementary files (Rummagene). Names were converted to human gene symbols, whatever the organism studied; row order is not kept.

Genes (10): DLGAP2, GPR31, KBTBD11, MADCAM1, MLPH, RPS6KA2, RUFY1, SERPINB9, SRXN1, UNCX
Column: 41598_2020_Article_61241.nxml--Gene_alias
Caption: without any statistical significance, but showing a strong trend (t = −1.94; df = **3**)  Explanatory power of gene methylation on the length of long telomeres according to groupMdAgeUNCXMADCAM1GPR31RPS6KA2SFXN1SRXN1ERICH1_AS1C8orf73MLPHKBTBD11SERPINB9SSTR5MYL5

Genes (12): GPR31, KBTBD11, MADCAM1, MLPH, MROH6, MYL5, RPS6KA2, SERPINB9, SFXN1, SRXN1, SSTR5, UNCX
Column: 41598_2020_Article_61241.nxml--Unnamed_0

Paper: PMC7067861
